Paper: PMC10729610
Gene lists read by software from the paper's tables and supplementary files (Rummagene). Names were converted to human gene symbols, whatever the organism studied; row order is not kept.

Column: v319.xml-Table_1-Molecule
Genes (11): BDNF KCNK13 P2RY12 CX3CR1 TNFSF12 TREM2 SRPX2 C3 ADGRG1 TNF CD47
